Paper: PMC5840557
Source: Rummagene, which extracts columns of genes from supplementary tables. Genes are given as human symbols even where the study used another organism, and not in the table's order.

Column: ol-15-04-4951.nxml--Gene
Caption: of gene-associated cancer was assessed, revealing that NXF1 was associated with nervous system cancer (**Table II**)  The 15 characterization genes involved in the support vector machine classifier and the types of cancer associated with themAPPBMI1CCDC8CFL1FBLFBXW7FN1HNRNPUNDEL1NXF1RELASTAT3TAGLN2TCF4UBQLN1
Genes (15): APP, BMI1, CCDC8, CFL1, FBL, FBXW7, FN1, HNRNPU, NDEL1, NXF1, RELA, STAT3, TAGLN2, TCF4, UBQLN1
